Paper: PMC11523993
Gene lists read by software from the paper's tables and supplementary files (Rummagene). Names were converted to human gene symbols, whatever the organism studied; row order is not kept.

Column: 44276_2024_49_MOESM3_ESM.xlsx-supplementary_table_1-Unnamed_1
Genes (110): PMS2 ERCC4 PMS1 FGFR2 CDK6 NTRK1 AR ERBB3 HRAS KIT MYC BRIP1 MSH2 PDGFRB ROS1 NRAS RAD51 KDM5A NBN KRAS CREBBP BRCA2 ATR ARAF ALK PIK3CA PPP2R1A CHEK1 ABL1 NTRK3 GSK3B JAK2 FLT3 RB1 CDKN1B MSH3 MRE11 FGFR1 CCND1 FGFR3 SETD2 MSH6 CDKN2C KDM6A FANCC CDKN2A PIK3R1 BRCA1 STK11 NF1 PALB2 FGFR4 MAPK1 ATM CCND3 POLE BARD1 APC RICTOR CHEK2 EGFR CDKN1A MLH1 NOTCH2 PIK3R2 PTPN11 MAP2K2 PARP1 NOTCH1 RET CCND2 TP53 ARID1A PTEN CCNE1 TSC2 ERBB2 ERRFI1 MET CDK4 BRAF FANCA NTRK2 AKT3 RAC1 CTNNB1 TSC1 ERBB4 MTOR RAF1 AKT1 CDKN2B IGF1R RNF43 PIK3CB IRS2 FBXW7 CBL XRCC2 SPOP INPP4B AKT2 RAD52 PDGFRA NOTCH3 MYCN SPEN EP300 RPTOR AXIN1

Column: 44276_2024_49_MOESM4_ESM.xlsx-supplementary_table_2-Unnamed_2
Genes (139): ETV6 FGF12 CCND1 STAT3 GRM3 EGFR SDHA FGF14 TNFAIP3 MET BRAF NSD3 ARID1A MTAP MAP3K13 BRIP1 SF3B1 AR AMER1 RB1 MAP3K1 CIC FGF23 MDM4 PALB2 SNCAIP GABRA6 IKBKE FLCN JAK2 CCND2 SOX9 FBXW7 BARD1 RAD21 TP53 GATA3 EZH2 PIK3R1 ZNF703 RNF43 NTRK1 SPEN MED12 TBX3 RAD51D CDK12 STAG2 FUBP1 HRAS CDK4 TSC2 BRD4 AKT1 BCORL1 ERBB3 BRCA1 MYC MAP2K1 U2AF1 CDKN2A JAK3 FANCG EMSY FGF4 NBN GNAS PDCD1 ASXL1 CHEK2 TERT PTPRO TET2 KRAS SMAD4 ESR1 KDM5C BRCA2 PIK3CA APC MYCL RPTOR INPP4B AKT2 ATM PTEN FGF3 CTNNB1 MUTYH CDKN1B ACVR1B FGFR1 MSH3 PTPN11 IDH2 JAK1 ABL1 CD70 CREBBP CDKN2C MSH6 FGF19 EP300 SPOP NOTCH3 TMPRSS2 STK11 ERBB2 CBL FGF6 PAX5 BAP1 PIK3C2B TSC1 RET KEL SMAD2 RAD54L PRKN HNF1A CASP8 FGFR3 ATR BCOR PPP2R2A CDC73 CDH1 EPHB1 NF1 AKT3 SETD2 FANCC PTCH1 EWSR1 AXIN1 MSH2 ROS1 ATRX DNMT3A
